Gene lists read by software from the paper's tables and supplementary files (Rummagene). Names were converted to human gene symbols, whatever the organism studied; row order is not kept.

Genes (10): ADIPOQ, CXCL10, CXCL13, GAPDH, HLA-DRA, LEP, MMP9, SPP1, TAC1, TLR7
Column: fimmu-13-871008.nxml--Gene
Caption: Independent experiments were conducted in triplicate. (The sequence fragments of RNAs are shown in **Table 2**)  PCR primersTAC1TLR7MMP9CXCL10CXCL13HLA-DRAADIPOQLEPSPP1GAPDH

Paper: PMC9207185
